Paper: PMC10990278
Gene lists read by software from the paper's tables and supplementary files (Rummagene). Names were converted to human gene symbols, whatever the organism studied; row order is not kept.

Column: sciadv.adk1031_sm.pdf-5-Gene
Genes (15): ACTB AGR2 ANXA1 ANXA3 ANXA5 AREG AXIN2 CTNNB1 GATA6 KRT15 LYZ MYC NKD1 RNF43 SACK1A
